Gene lists read by software from the paper's tables and supplementary files (Rummagene). Names were converted to human gene symbols, whatever the organism studied; row order is not kept.

Genes (1302): A1BG, AAMDC, ABCA2, ABHD17A, ABHD5, ABTB1, ACOT13, ACSL3, ADAR, ADARB1, ADD3, ADGRG1, AFF4, AGL, AGO2, AHI1, AHNAK, AHSA1, AK2, AKAP9, AKIRIN1, AKIRIN2, AKR7A2, AKT2, ALG13, ALOX5AP, AMD1, AMFR, ANAPC5, ANKRD36, ANKRD36B, ANKRD36C, ANKRD37, ANP32E, ANTKMT, ANXA1, ANXA5, AP1G1, AP2B1, AP2M1, AP2S1, APEH, APH1A, APMAP, APOBEC3D, APOBEC3H, APOL2, APOL3, APOLD1, ARAP2, ARF4, ARFGAP2, ARHGAP1, ARHGAP18, ARHGAP25, ARHGAP45, ARHGEF7, ARID1A, ARID5A, ARIH1, ARL14EP, ARL4A, ARL6IP1, ARL6IP6, ARMC6, ARMC8, ARPC1B, ARPC5L, ARPP19, ARRB2, ARRDC2, ARRDC3, ASAH1, ASB8, ASCL2, ASL, ASXL1, ASXL2, ATAD2, ATF6B, ATG101, ATG5, ATM, ATOSA, ATP1A1, ATP1B1, ATP1B3, ATP2B1, ATP5F1A, ATP5IF1, ATP5ME, ATP5MK, ATP5PB, ATP6V0C, ATXN1, AUTS2, AZIN1, B3GNT2, BABAM2, BAG6, BAX, BAZ1A, BCAS2, BCL11B, BCL2, BCL2A1, BCL2L11, BDP1, BHLHE40, BIN1, BIN2, BIN3, BIRC2, BIRC3, BLOC1S4, BLOC1S6, BLVRB, BOLA2, BOLA2B, BORCS5, BRD1, BRD2, BRD9, BRK1, BSDC1, BTAF1, BTG2, BTG3, BTN3A2, BTN3A3, BUB3, C1QBP, C1orf162, C1orf21, C21orf91, C2orf68, CA5B, CACYBP, CALCOCO1, CALM2, CAMK2N1, CAMK4, CAMTA1, CAPG, CAPN7, CAPZA1, CARS2, CASK, CASP3, CASP4, CASP8, CBFB, CBX3, CBX4, CBX5, CCDC102A, CCDC107, CCDC47, CCDC6, CCDC69, CCM2, CCNC, CCND2, CCND3, CCNDBP1, CCNH, CCNQ, CCNT1, CCSER2, CCT3, CD160, CD244, CD247, CD2BP2, CD300A, CD320, CD40LG, CD47, CD48, CD5, CD55, CD58, CD69, CD82, CD84, CD96, CDC25B, CDC42SE2, CDK17, CDK6, CDKN1B, CDKN2A, CDKN2AIP, CDKN2D, CDR2, CDV3, CEBPB, CEBPZ, CEMIP2, CENPB, CENPC, CENPT, CEP78, CEPT1, CFAP20, CFAP410, CFLAR, CGAS, CGGBP1, CHCHD10, CHCHD7, CHD1, CHD2, CHD3, CHIC2, CHID1, CHMP1B, CHORDC1, CHRAC1, CIAO2B, CIAPIN1, CISD2, CISH, CITED2, CKAP2, CKLF, CKS2, CLCN3, CLEC2B, CLK1, CLPTM1, CMC1, CMC2, CMTM7, CNOT6L, COA1, COASY, COIL, COL6A2, COMTD1, COPA, COPB1, COQ10B, COQ4, COQ8A, CORO1B, COX17, COX6A1, COX7B, COX7C, COX8A, CPEB4, CPNE1, CRBN, CREM, CRIP1, CRTAM, CRYBG1, CSK, CSKMT, CSNK1D, CSRNP1, CST3, CSTB, CTBP2, CTDSP1, CTSH, CTSS, CTSW, CWF19L2, CX3CR1, CXCR3, CXCR6, CXXC5, CYCS, CYP51A1, CYTH4, CYTIP, DAXX, DBF4, DBNL, DBP, DCAF10, DCK, DCTN6, DDB2, DDHD1, DDIT3, DDIT4, DDOST, DDX17, DDX21, DDX24, DDX27, DDX3X, DEF8, DEGS1, DEK, DENND10, DENND1B, DENND2D, DEXI, DGKQ, DGKZ, DHRS3, DHX36, DNAJA1, DNAJA2, DNAJB6, DNAJB9, DNAJC15, DNTTIP2, DOCK10, DPH5, DPP4, DUSP16, DUSP2, DUSP4, DUSP5, DYM, DYNLL1, DYNLT3, DYRK2, EDEM2, EEF1G, EEF2, EEIG1, EFHD2, EFTUD2, EHD1, EHMT2, EI24, EIF1AX, EIF2B2, EIF2S3, EIF3D, EIF3E, EIF3F, EIF3G, EIF3L, EIF4A3, EIF4EBP1, EIF4G2, EIF5, ELF1, ELMOD3, ELOC, ELOVL5, ELP5, EML4, EMP3, ENY2, EOMES, EP300, EPB41, EPSTI1, ERGIC1, ERGIC3, ERN1, ERO1B, ERVK3-1, ESYT1, ETF1, ETNK1, ETV3, EVI2A, EXOG, EZR, F8A3, FABP5, FAM177A1, FAM217B, FAM53C, FAM76B, FASLG, FBH1, FBL, FBXL15, FBXO2, FBXW5, FBXW7, FCER1G, FCGR3A, FCMR, FCRL3, FGFBP2, FGFR1OP2, FGR, FIBP, FIP1L1, FIS1, FKBP4, FLAD1, FLI1, FLNA, FMNL1, FNBP1, FNTA, FOSL2, FOXO1, FRAT2, FRG1, FRMD4B, FRMD8, FUS, FXR1, G3BP2, G6PD, GAB3, GABARAPL1, GADD45A, GATA3, GBP5, GCH1, GCHFR, GDF11, GFI1, GFPT1, GGA1, GGA2, GGCX, GIMAP1, GIMAP2, GIMAP6, GK5, GLA, GLCCI1, GLG1, GLIPR1, GLIPR2, GLS, GLTP, GLUL, GMIP, GMPR2, GNA13, GNAI3, GNG2, GNG5, GNPAT, GNPTAB, GOLGA8A, GOLGA8B, GOLGB1, GOLT1B, GPAA1, GPALPP1, GPATCH8, GPBP1, GPCPD1, GPR171, GPR183, GPRIN3, GRK6, GRPEL1, GSDMD, GSPT1, GTF2B, GTF2H2, GTF2H3, GTF3A, GTF3C1, GUSB, GZMM, H1-10, H1-2, H1-4, H2AC25, H2AJ, H2AX, H2AZ1, H2AZ2, HABP4, HAUS3, HDHD5, HECA, HELB, HENMT1, HERC3, HERC5, HERPUD1, HERPUD2, HEXIM1, HIF1A, HIPK1, HLA-F, HMGB2, HMGN1, HNRNPA2B1, HNRNPAB, HNRNPDL, HNRNPH1, HNRNPLL, HNRNPU, HOXB2, HPS1, HSH2D, HSPA13, HSPA1B, HSPA5, HSPA6, HSPA8, HSPA9, HSPB1, HSPD1, HSPE1, HSPH1, HTD2, ICAM2, ICAM3, ICE1, ICOS, IDI1, IDS, IER5L, IFI16, IFI27L2, IFNG, IFNGR1, IFRD1, IFRD2, IFT20, IFT25, IGBP1, IGFLR1, IL2RG, IL32, IL4R, IL6ST, ING4, INPP4B, INSIG1, INTS1, INTS6, IREB2, IRF2BP2, IRF2BPL, IRF7, ISCA1, ISG15, ISG20L2, ITGA6, ITGAL, ITGAM, ITGB2, ITGB7, ITK, ITM2A, ITM2C, IVNS1ABP, JAKMIP1, JARID2, JMJD1C, JMJD6, JMY, JOSD1, JPT1, KANSL2, KAT2B, KDM6A, KDM6B, KHDC4, KIAA1191, KIAA2013, KIN, KLF10, KLF6, KLHDC3, KLHL24, KLRB1, KLRC3, KLRD1, KLRF1, KLRG1, KLRK1, KMT2E, KPNA2, KRCC1, KTN1, LAG3, LAMTOR1, LAP3, LBH, LCK, LDHA, LDLRAP1, LEPROTL1, LGALS3, LIMD2, LMAN2, LMNA, LMO4, LOC102724428, LOC128125822, LPAR2, LPCAT1, LPIN1, LRCH3, LRRC47, LRRC75A, LST1, LUC7L, LUC7L3, LUZP1, LYAR, LYN, LYPLA1, M6PR, MAF, MAF1, MAFF, MAN1B1, MAP1LC3B, MAP3K2, MAP3K8, MAP4, MAPK1IP1L, MAST3, MAT2A, MATK, MAVS, MBNL1, MBNL2, MCL1, MDFIC, MECP2, MED29, MEF2A, METRNL, MFNG, MFSD8, MICOS10, MID1IP1, MIDEAS, MIDN, MIF4GD, MKKS, MKNK2, MLLT3, MNAT1, MOB3A, MOB4, MOGS, MORF4L2, MRPL1, MRPL10, MRPL14, MRPS10, MRPS11, MRPS18A, MRPS23, MRPS27, MSH3, MSL2, MSN, MT1X, MTG1, MTHFD2, MTHFS, MTMR4, MTPN, MX1, MXD1, MXD3, MXI1, MXRA7, MYADM, MYO1F, MYO1G, MZT2A, N4BP1, NAA20, NAA50, NAAA, NABP1, NAE1, NAGPA, NAIP, NAMPT, NANS, NAPA, NASP, NCALD, NCAM1, NCBP2AS2, NCF1, NCOA4, NCR3, NDFIP1, NDRG1, NDUFA1, NDUFA3, NDUFA6, NDUFB1, NDUFB4, NDUFB7, NDUFS2, NDUFV2, NECAP2, NEDD9, NEIL1, NEK7, NELFB, NEU1, NFATC3, NFE2L2, NFIL3, NFKB1, NFKBIZ, NHERF1, NHLRC3, NICOL1, NKAP, NLRC5, NME1-NME2, NME2, NNT, NOC2L, NOP10, NOP53, NOP58, NOSIP, NPIPB5, NPRL2, NR3C1, NR4A1, NR4A2, NSD3, NSG1, NSMCE3, NSUN6, NUDT14, NUDT16L1, NUDT4, NUDT4B, NUFIP2, NUP58, NUP98, NXF1, NXT1, OAT, OAZ1, ODC1, OGFOD3, OSBPL5, OTULIN, OXA1L, OXLD1, OXNAD1, P2RY10, P4HB, PABPC1, PABPN1, PAF1, PAFAH1B1, PAG1, PARVG, PAXBP1, PBX4, PCNA, PCSK7, PDCD1, PDCL3, PDE4A, PDE4B, PDE4D, PDE7A, PDGFD, PDK3, PEPD, PER1, PERP, PET100, PEX16, PFDN2, PGK1, PGRMC1, PHACTR2, PHB2, PHLDA1, PHTF2, PHYH, PIK3R1, PIK3R5, PILRB, PIM3, PKN2, PLAC8, PLEK, PLEKHA1, PLEKHA2, PLEKHG3, PLEKHO1, PLIN2, PLK3, PLP2, PLSCR3, PMAIP1, PMPCA, PNISR, PNKP, PNP, PNPLA8, PNRC1, POFUT4, POGLUT1, POLM, POLR2A, POLR2K, POP7, PPDPF, PPIA, PPIL4, PPP1CA, PPP1CB, PPP1R10, PPP1R16B, PPP1R2, PPP2R2A, PPP2R2B, PPP3CA, PPP3R1, PPP4R3A, PRDX1, PRDX6, PRF1, PRKAR1A, PRKCB, PRMT9, PRNP, PRP4K, PRR5, PRSS23, PRXL2C, PSMC5, PSMD7, PSTPIP2, PTGDR, PTGER4, PTGES2, PTGES3, PTGR3, PTMS, PTP4A1, PTPN12, PTPN22, PTPN6, PTPN7, PTTG1, PXN, R3HDM1, R3HDM2, RAB11A, RAB11FIP1, RAB21, RAB29, RAB37, RAB5B, RAB8B, RABIF, RALA, RALGAPA1, RAN, RANBP2, RANBP9, RAP1B, RAP2C, RARA, RASA2, RASGRP2, RASSF1, RB1, RBBP5, RBM15B, RBM34, RBM38, RBM39, RBM8A, RBPJ, RC3H1, RCAN3, RCBTB2, REEP5, REL, REPIN1, RERE, RFFL, RFXANK, RGCC, RGPD1, RGPD2, RGPD5, RGPD6, RGS10, RGS2, RHBDD2, RHBDF2, RHEB, RHOB, RHOH, RIPOR2, RIT1, RLF, RNF11, RNF114, RNF125, RNF126, RNF138, RNF145, RNF149, RNF19A, RNMT, RNPEPL1, ROMO1, RORA, RPA2, RPA3, RPE, RPL15, RPL17, RPL17-C18orf32, RPL21, RPL22L1, RPL36A-HNRNPH2, RPL6, RPL7, RPN2, RPP14, RPP21, RPS19BP1, RPS26, RPS27L, RPS6KA1, RPS6KB2, RPUSD3, RRAS2, RRP1B, RSAD1, RSBN1, RSRC2, RSRP1, RYBP, S1PR1, S1PR4, S1PR5, SACM1L, SAMD3, SAMHD1, SAMSN1, SAP30, SAR1A, SARAF, SASH3, SBDS, SBNO1, SC5D, SCLT1, SCPEP1, SCRN2, SDCBP, SEC11A, SEC14L1, SEC24C, SEC62, SELENOK, SELL, SELPLG, SEM1, SENP7, SERF1A, SERF1B, SERF2, SERINC1, SERPINB6, SERPINB9, SERTAD1, SETD2, SFPQ, SGTB, SH2D1A, SH2D2A, SH3BP2, SH3BP5, SHKBP1, SHPRH, SIAH2, SIGIRR, SIK1, SIK3, SIPA1, SIRAL2, SIRPG, SKA2, SKI, SKIL, SLA, SLA2, SLAMF1, SLAMF6, SLBP, SLC1A5, SLC20A1, SLC25A20, SLC25A24, SLC25A32, SLC25A4, SLC25A42, SLC25A45, SLC25A5, SLC27A3, SLC2A3, SLC35D2, SLC35E1, SLC35F6, SLC35H1, SLC38A10, SLC38A2, SLC39A10, SLC3A2, SLC44A2, SLC6A6, SLC7A5, SLF1, SLFN5, SLIRP, SMAD7, SMARCA2, SMARCA4, SMARCA5, SMARCD2, SMARCE1, SMC4, SMCHD1, SMIM14, SMURF2, SNRPG, SNU13, SNX17, SOCS1, SOCS3, SOCS4, SOD1, SORL1, SOS1, SPAG9, SPN, SPNS3, SPOCK2, SPON2, SPTSSB, SPTY2D1, SQSTM1, SRGAP2C, SRM, SRRT, SRSF2, SRSF3, SRSF5, SRSF6, SRSF7, SS18, SSBP3, SSBP4, SSR2, ST3GAL5, ST6GAL1, STAT3, STAT4, STAT6, STAU1, STIP1, STK10, STK17A, STK17B, STK24, STMN1, STRN3, STT3B, STUB1, STX11, STX5, SUB1, SUCLG2, SUCO, SUGP2, SUN2, SUPT3H, SUSD3, SUZ12, SVIL, SYAP1, SYNE1, SYNJ2BP-COX16, SYPL1, SYTL1, SYTL2, SYTL3, TADA3, TAF13, TAF1D, TAGAP, TAMALIN, TANK, TAP1, TAPBP, TAPBPL, TARS3, TASOR, TBC1D10C, TBC1D14, TBC1D2B, TBCD, TCEAL8, TCF7, TCIRG1, TCP11L2, TDG, TENT4B, TENT5A, TENT5C, TERF2IP, TFDP1, TFDP2, TFEB, TGFB1, TGFBR3, TGIF1, THAP11, THRAP3, TIFA, TIMM22, TIPARP, TLCD4-RWDD3, TLE1, TLE3, TLE4, TLE5, TLK1, TLNRD1, TMA7, TMBIM1, TMED1, TMEM101, TMEM107, TMEM109, TMEM14C, TMEM203, TMEM63A, TMIGD2, TNF, TNFAIP3, TNFRSF14, TNFRSF1A, TNFRSF1B, TNFRSF4, TNFSF14, TNFSF8, TNFSF9, TOB1, TOB2, TOMM5, TOP1, TOPBP1, TOPORS, TOR2A, TOX, TPD52, TPM4, TPP1, TPST2, TRA2A, TRA2B, TRAF3IP3, TRAPPC2, TRAPPC2B, TRIM11, TRIM22, TRIM39-RPP21, TRIM56, TRIOBP, TRMT112, TRMT13, TRPV2, TSC22D2, TSEN34, TSN, TSNAX, TSPAN14, TSPAN3, TSPAN32, TSPYL2, TSPYL4, TSR2, TSR3, TSSC4, TTC16, TTC38, TTC39C, TTC5, TUBA1C, TUBA4A, TUBB2A, TUBB4B, TUFM, TUT4, TXK, TXLNG, TYMP, UAP1, UBALD2, UBAP2, UBE2A, UBE2B, UBE2Q1, UBE2Q2, UBE2S, UBL3, UBL4A, UCP2, UFC1, UGCG, UGP2, UHRF2, UQCC2, UQCC5, UQCRFS1, UQCRQ, USP12, USP14, USP15, USP28, USP3, USP34, USP36, UTP14A, UTP3, VAMP5, VCL, VIRMA, VMA22, VMP1, VPS37B, VPS51, VRK3, WDR13, WDR37, WDR54, WIPF1, WIPF2, WSB1, WTAP, XCL1, XCL2, XPA, XTBD1, YAF2, YDJC, YES1, YIPF3, YIPF4, YIPF6, YPEL1, YPEL5, YTHDC1, YTHDC2, YTHDF3, YWHAE, YWHAG, YWHAZ, ZAP70, ZBTB1, ZBTB10, ZBTB16, ZBTB38, ZC3H12A, ZC3HAV1, ZCCHC2, ZFAND2A, ZFAND5, ZFP36, ZFP36L1, ZFP36L2, ZFPM1, ZFYVE28, ZMYM2, ZNF12, ZNF136, ZNF22, ZNF224, ZNF226, ZNF24, ZNF276, ZNF292, ZNF32, ZNF331, ZNF585A, ZNF683, ZNF699, ZNF831, ZNG1C, ZRANB2, ZYX
Column: elife-92678-supp6.xlsx-CD8_T-cells-Significantly_differentially_expressed_Genes_in_CD8_T-cell_cluster_Periphery_vs_PBMC
Caption: DCs from tumor periphery to PBMC-derived ones (Figure 3—figure supplement 1C and D and **Supplementary file 6**)  Differentially expressed genes per cell cluster in Periphery versus PBMC

Genes (1296): A1BG, AAMDC, ABCA2, ABHD17A, ABHD5, ABTB1, ACOT13, ACSL3, ADAR, ADARB1, ADD3, ADGRG1, AFF4, AGL, AGO2, AHI1, AHNAK, AHSA1, AK2, AKAP9, AKIRIN1, AKIRIN2, AKR7A2, AKT2, ALG13, ALOX5AP, AMD1, AMFR, ANAPC5, ANKRD36, ANKRD36B, ANKRD36C, ANKRD37, ANP32E, ANTKMT, ANXA1, ANXA5, AP1G1, AP2B1, AP2M1, AP2S1, APEH, APH1A, APMAP, APOBEC3D, APOBEC3H, APOL2, APOL3, APOLD1, ARAP2, ARF4, ARFGAP2, ARHGAP1, ARHGAP18, ARHGAP25, ARHGEF7, ARID1A, ARID5A, ARIH1, ARL14EP, ARL4A, ARL6IP1, ARL6IP6, ARMC6, ARMC8, ARPC1B, ARPC5L, ARPP19, ARRB2, ARRDC2, ARRDC3, ASAH1, ASB8, ASCL2, ASL, ASXL1, ASXL2, ATAD2, ATF6B, ATG101, ATG5, ATM, ATOSA, ATP1A1, ATP1B1, ATP1B3, ATP2B1, ATP5F1A, ATP5IF1, ATP5ME, ATP5MK, ATP5PB, ATP6V0C, ATXN1, AUTS2, AZIN1, B3GNT2, BABAM2, BAG6, BAX, BAZ1A, BCAS2, BCL11B, BCL2, BCL2A1, BCL2L11, BDP1, BHLHE40, BIN1, BIN2, BIN3, BIRC2, BIRC3, BLOC1S4, BLOC1S6, BLVRB, BOLA2, BOLA2B, BORCS5, BRD1, BRD2, BRD9, BRK1, BSDC1, BTAF1, BTG2, BTG3, BTN3A2, BTN3A3, BUB3, C1QBP, C1orf162, C1orf21, C21orf91, C2orf68, CA5B, CACYBP, CALCOCO1, CALM2, CAMK2N1, CAMK4, CAMTA1, CAPG, CAPN7, CAPZA1, CARS2, CASK, CASP3, CASP4, CASP8, CBFB, CBX3, CBX4, CBX5, CCDC102A, CCDC107, CCDC47, CCDC6, CCDC69, CCM2, CCNC, CCND2, CCND3, CCNDBP1, CCNH, CCNQ, CCNT1, CCSER2, CCT3, CD160, CD244, CD247, CD2BP2, CD300A, CD320, CD40LG, CD47, CD48, CD5, CD55, CD58, CD69, CD82, CD84, CD96, CDC25B, CDC42SE2, CDK17, CDK6, CDKN1B, CDKN2A, CDKN2AIP, CDKN2D, CDV3, CEBPB, CEBPZ, CEMIP2, CENPB, CENPC, CENPT, CEP78, CEPT1, CFAP20, CFAP410, CFLAR, CGAS, CGGBP1, CHCHD10, CHCHD7, CHD1, CHD2, CHD3, CHIC2, CHID1, CHMP1B, CHORDC1, CHRAC1, CIAO2B, CIAPIN1, CISD2, CISH, CITED2, CKAP2, CKLF, CKS2, CLCN3, CLEC2B, CLK1, CLPTM1, CMC1, CMC2, CMTM7, CNOT6L, COA1, COASY, COIL, COL6A2, COMTD1, COPA, COPB1, COQ10B, COQ4, COQ8A, CORO1B, COX17, COX6A1, COX7B, COX7C, COX8A, CPEB4, CPNE1, CRBN, CREM, CRIP1, CRTAM, CRYBG1, CSK, CSKMT, CSNK1D, CSRNP1, CST3, CSTB, CTBP2, CTDSP1, CTSH, CTSS, CTSW, CWF19L2, CX3CR1, CXCR3, CXCR6, CXXC5, CYCS, CYP51A1, CYTH4, CYTIP, DAXX, DBF4, DBNL, DBP, DCAF10, DCK, DCTN6, DDB2, DDHD1, DDIT3, DDIT4, DDOST, DDX17, DDX21, DDX24, DDX27, DDX3X, DEF8, DEGS1, DEK, DENND10, DENND1B, DENND2D, DEXI, DGKQ, DGKZ, DHRS3, DHX36, DNAJA1, DNAJA2, DNAJB6, DNAJB9, DNAJC15, DNTTIP2, DOCK10, DPH5, DPP4, DUSP16, DUSP2, DUSP4, DUSP5, DYM, DYNLL1, DYNLT3, DYRK2, EDEM2, EEF1G, EEF2, EEIG1, EFHD2, EFTUD2, EHD1, EHMT2, EI24, EIF1AX, EIF2B2, EIF2S3, EIF3D, EIF3E, EIF3F, EIF3G, EIF3L, EIF4A3, EIF4EBP1, EIF4G2, EIF5, ELF1, ELMOD3, ELOC, ELOVL5, ELP5, EML4, EMP3, ENY2, EOMES, EP300, EPB41, EPSTI1, ERGIC1, ERGIC3, ERN1, ERO1B, ERVK3-1, ESYT1, ETF1, ETNK1, ETV3, EVI2A, EXOG, EZR, F8A3, FABP5, FAM177A1, FAM217B, FAM53C, FAM76B, FASLG, FBH1, FBL, FBXL15, FBXO2, FBXW5, FBXW7, FCER1G, FCGR3A, FCMR, FCRL3, FGFBP2, FGFR1OP2, FGR, FIBP, FIP1L1, FIS1, FKBP4, FLAD1, FLI1, FLNA, FMNL1, FNBP1, FNTA, FOSL2, FOXO1, FRAT2, FRG1, FRMD4B, FRMD8, FUS, FXR1, G3BP2, G6PD, GAB3, GABARAPL1, GADD45A, GATA3, GBP5, GCH1, GCHFR, GDF11, GFI1, GFPT1, GGA1, GGA2, GGCX, GIMAP1, GIMAP2, GIMAP6, GK5, GLA, GLCCI1, GLG1, GLIPR1, GLIPR2, GLS, GLTP, GLUL, GMIP, GMPR2, GNA13, GNAI3, GNG2, GNG5, GNPAT, GNPTAB, GOLGA8A, GOLGA8B, GOLGB1, GOLT1B, GPAA1, GPALPP1, GPATCH8, GPBP1, GPCPD1, GPR171, GPR183, GPRIN3, GRK6, GRPEL1, GSDMD, GSPT1, GTF2B, GTF2H2, GTF2H3, GTF3A, GTF3C1, GUSB, GZMM, H1-10, H1-2, H1-4, H2AC18, H2AC19, H2AC25, H2AJ, H2AX, H2AZ1, H2AZ2, HABP4, HAUS3, HDHD5, HECA, HELB, HENMT1, HERC3, HERC5, HERPUD1, HERPUD2, HEXIM1, HIF1A, HIPK1, HLA-F, HMGB2, HMGN1, HNRNPA2B1, HNRNPAB, HNRNPDL, HNRNPH1, HNRNPLL, HNRNPU, HOXB2, HPS1, HSH2D, HSPA13, HSPA1B, HSPA5, HSPA6, HSPA8, HSPA9, HSPB1, HSPD1, HSPE1, HSPH1, HTD2, ICAM2, ICAM3, ICE1, ICOS, IDI1, IDS, IER5L, IFI16, IFI27L2, IFNG, IFNGR1, IFRD1, IFRD2, IFT20, IFT25, IGBP1, IGFLR1, IL2RG, IL32, IL4R, IL6ST, ING4, INPP4B, INSIG1, INTS1, INTS6, IREB2, IRF2BP2, IRF2BPL, IRF7, ISCA1, ISG15, ISG20L2, ITGA6, ITGAL, ITGAM, ITGB2, ITGB7, ITK, ITM2A, ITM2C, IVNS1ABP, JAKMIP1, JARID2, JMJD1C, JMJD6, JMY, JOSD1, JPT1, KANSL2, KAT2B, KDM6A, KDM6B, KHDC4, KIAA1191, KIAA2013, KIN, KLF10, KLF6, KLHDC3, KLHL24, KLRB1, KLRC3, KLRC4-KLRK1, KLRD1, KLRF1, KLRG1, KLRK1, KMT2E, KPNA2, KRCC1, KTN1, LAG3, LAMTOR1, LAP3, LBH, LCK, LDHA, LDLRAP1, LEPROTL1, LGALS3, LIMD2, LMAN2, LMNA, LMO4, LPAR2, LPCAT1, LPIN1, LRCH3, LRRC47, LRRC75A, LST1, LUC7L, LUC7L3, LUZP1, LYAR, LYN, LYPLA1, M6PR, MAF, MAF1, MAFF, MAN1B1, MAP1LC3B, MAP3K2, MAP3K8, MAP4, MAPK1IP1L, MAST3, MAT2A, MATK, MAVS, MBNL1, MBNL2, MCL1, MDFIC, MECP2, MED29, MEF2A, METRNL, MFNG, MFSD8, MICOS10, MID1IP1, MIDEAS, MIDN, MIF4GD, MKKS, MKNK2, MLLT3, MNAT1, MOB3A, MOB4, MOGS, MORF4L2, MRPL1, MRPL10, MRPL14, MRPS10, MRPS11, MRPS18A, MRPS23, MRPS27, MSH3, MSL2, MSN, MT-ATP8, MT-ND6, MT1X, MTG1, MTHFD2, MTHFS, MTMR4, MTPN, MX1, MXD1, MXD3, MXI1, MXRA7, MYADM, MYO1F, MYO1G, MZT2A, NAA20, NAA50, NAAA, NABP1, NAE1, NAGPA, NAIP, NAMPT, NANS, NAPA, NASP, NCALD, NCAM1, NCBP2AS2, NCF1, NCOA4, NCR3, NDFIP1, NDRG1, NDUFA1, NDUFA3, NDUFA6, NDUFB1, NDUFB4, NDUFB7, NDUFS2, NDUFV2, NECAP2, NEDD9, NEIL1, NEK7, NELFB, NEU1, NFATC3, NFE2L2, NFIL3, NFKB1, NFKBIZ, NHERF1, NHLRC3, NICOL1, NKAP, NLRC5, NME1-NME2, NME2, NNT, NOC2L, NOP10, NOP53, NOP58, NOSIP, NPIPB5, NPRL2, NR3C1, NR4A1, NR4A2, NSD3, NSG1, NSMCE3, NSUN6, NUDT14, NUDT16L1, NUDT4, NUDT4B, NUFIP2, NUP58, NUP98, NXF1, NXT1, OAT, OAZ1, ODC1, OGFOD3, OSBPL5, OTULIN, OXA1L, OXLD1, OXNAD1, P2RY10, P4HB, PABPC1, PABPN1, PAF1, PAFAH1B1, PAG1, PARVG, PAXBP1, PBX4, PCNA, PCSK7, PDCD1, PDCL3, PDE4A, PDE4B, PDE4D, PDE7A, PDGFD, PDK3, PEPD, PERP, PET100, PEX16, PFDN2, PGK1, PGRMC1, PHACTR2, PHB2, PHLDA1, PHTF2, PHYH, PIK3R1, PIK3R5, PILRB, PIM3, PKN2, PLAC8, PLEK, PLEKHA1, PLEKHA2, PLEKHG3, PLEKHO1, PLIN2, PLK3, PLP2, PLSCR3, PMAIP1, PMPCA, PNISR, PNKP, PNP, PNPLA8, PNRC1, POFUT4, POGLUT1, POLM, POLR2A, POLR2K, POP7, PPDPF, PPIA, PPIL4, PPP1CA, PPP1CB, PPP1R10, PPP1R16B, PPP1R2, PPP2R2A, PPP2R2B, PPP3CA, PPP3R1, PPP4R3A, PRDX1, PRDX6, PRF1, PRKAR1A, PRKCB, PRMT9, PRNP, PRP4K, PRR5, PRSS23, PRXL2C, PSMC5, PSMD7, PSTPIP2, PTGDR, PTGER4, PTGES2, PTGES3, PTGR3, PTMS, PTP4A1, PTPN12, PTPN22, PTPN6, PTPN7, PTTG1, PXN, R3HDM1, R3HDM2, RAB11A, RAB11FIP1, RAB21, RAB29, RAB37, RAB8B, RABIF, RALA, RALGAPA1, RAN, RANBP2, RANBP9, RAP1B, RAP2C, RARA, RASA2, RASGRP2, RASSF1, RB1, RBBP5, RBM15B, RBM34, RBM38, RBM39, RBM8A, RBPJ, RC3H1, RCAN3, RCBTB2, REEP5, REL, REPIN1, RERE, RFFL, RFXANK, RGCC, RGPD1, RGPD2, RGPD5, RGPD6, RGS10, RGS2, RHBDD2, RHBDF2, RHEB, RHOB, RHOH, RIPOR2, RIT1, RLF, RNF11, RNF114, RNF125, RNF138, RNF145, RNF149, RNF19A, RNMT, RNPEPL1, ROMO1, RORA, RPA2, RPA3, RPE, RPL15, RPL17, RPL17-C18orf32, RPL21, RPL22L1, RPL36A-HNRNPH2, RPL7, RPN2, RPP14, RPP21, RPS19BP1, RPS26, RPS27L, RPS6KA1, RPS6KB2, RPUSD3, RRAS2, RRP1B, RSAD1, RSBN1, RSRC2, RSRP1, RYBP, S1PR1, S1PR4, S1PR5, SACM1L, SAMD3, SAMHD1, SAMSN1, SAP30, SAR1A, SARAF, SASH3, SBDS, SBNO1, SC5D, SCLT1, SCPEP1, SCRN2, SDCBP, SEC11A, SEC14L1, SEC24C, SEC62, SELENOK, SELL, SELPLG, SEM1, SENP7, SERF1A, SERF1B, SERF2, SERINC1, SERPINB6, SERPINB9, SERTAD1, SETD2, SFPQ, SGTB, SH2D1A, SH2D2A, SH3BP2, SH3BP5, SHKBP1, SHPRH, SIAH2, SIGIRR, SIK1, SIK3, SIPA1, SIRAL2, SIRPG, SKA2, SKI, SKIL, SLA, SLA2, SLAMF1, SLAMF6, SLBP, SLC1A5, SLC20A1, SLC25A20, SLC25A24, SLC25A32, SLC25A4, SLC25A42, SLC25A45, SLC25A5, SLC27A3, SLC2A3, SLC35D2, SLC35E1, SLC35F6, SLC35H1, SLC38A10, SLC38A2, SLC39A10, SLC3A2, SLC44A2, SLC6A6, SLC7A5, SLF1, SLFN5, SLIRP, SMAD7, SMARCA2, SMARCA4, SMARCA5, SMARCD2, SMARCE1, SMC4, SMCHD1, SMIM14, SMURF2, SNRPG, SNU13, SNX17, SOCS1, SOCS3, SOCS4, SOD1, SOD2, SORL1, SOS1, SPAG9, SPN, SPNS3, SPOCK2, SPON2, SPTSSB, SPTY2D1, SQSTM1, SRGAP2C, SRM, SRRT, SRSF2, SRSF3, SRSF5, SRSF6, SRSF7, SSBP3, SSBP4, SSR2, ST3GAL5, ST6GAL1, STAT3, STAT4, STAT6, STAU1, STIP1, STK10, STK17A, STK17B, STK24, STMN1, STRN3, STT3B, STUB1, STX11, STX5, SUB1, SUCLG2, SUCO, SUGP2, SUN2, SUPT3H, SUSD3, SUZ12, SVIL, SYAP1, SYNE1, SYNJ2BP-COX16, SYPL1, SYTL1, SYTL2, SYTL3, TADA3, TAF13, TAF1D, TAGAP, TAMALIN, TANK, TAP1, TAPBP, TAPBPL, TARS3, TASOR, TBC1D10C, TBC1D14, TBC1D2B, TBCD, TCEAL8, TCF7, TCIRG1, TCP11L2, TDG, TENT4B, TENT5A, TENT5C, TERF2IP, TFDP1, TFDP2, TFEB, TGFB1, TGFBR3, TGIF1, THAP11, THRAP3, TIFA, TIMM22, TIPARP, TLCD4-RWDD3, TLE1, TLE3, TLE4, TLE5, TLK1, TLNRD1, TMA7, TMBIM1, TMED1, TMEM101, TMEM107, TMEM109, TMEM14C, TMEM203, TMEM63A, TMIGD2, TNF, TNFAIP3, TNFRSF14, TNFRSF1A, TNFRSF1B, TNFRSF4, TNFSF14, TNFSF8, TNFSF9, TOB1, TOB2, TOMM5, TOP1, TOPBP1, TOPORS, TOR2A, TOX, TPD52, TPM4, TPP1, TPST2, TRA2A, TRA2B, TRAF3IP3, TRAPPC2, TRAPPC2B, TRIM11, TRIM22, TRIM39-RPP21, TRIM56, TRIOBP, TRMT112, TRMT13, TRPV2, TSC22D2, TSEN34, TSN, TSNAX, TSPAN14, TSPAN3, TSPAN32, TSPYL2, TSPYL4, TSR2, TSR3, TSSC4, TTC16, TTC38, TTC39C, TTC5, TUBA1C, TUBA4A, TUBB2A, TUBB4B, TUFM, TUT4, TXK, TXLNG, TYMP, UAP1, UBALD2, UBAP2, UBE2A, UBE2B, UBE2Q1, UBE2Q2, UBE2S, UBL3, UBL4A, UCP2, UFC1, UGCG, UGP2, UHRF2, UQCC2, UQCC5, UQCRFS1, UQCRQ, USP12, USP14, USP15, USP28, USP3, USP34, UTP14A, UTP3, VAMP5, VCL, VIRMA, VMA22, VMP1, VPS37B, VPS51, VRK3, WDR13, WDR37, WDR54, WIPF1, WIPF2, WSB1, WTAP, XCL1, XCL2, XPA, XTBD1, YAF2, YDJC, YES1, YIPF3, YIPF4, YIPF6, YPEL1, YPEL5, YTHDC1, YTHDC2, YTHDF3, YWHAE, YWHAG, YWHAZ, ZAP70, ZBTB1, ZBTB10, ZBTB16, ZBTB38, ZC3H12A, ZC3HAV1, ZCCHC2, ZFAND2A, ZFAND5, ZFP36, ZFP36L1, ZFP36L2, ZFPM1, ZFYVE28, ZMYM2, ZNF12, ZNF136, ZNF22, ZNF224, ZNF226, ZNF24, ZNF276, ZNF292, ZNF32, ZNF331, ZNF585A, ZNF683, ZNF699, ZNF831, ZRANB2, ZYX
Column: elife-92678-supp6.xlsx-CD8_T-cells-Unnamed_1; elife-92678-supp6.xlsx-CD8_T-cells-Unnamed_2
Caption: DCs from tumor periphery to PBMC-derived ones (Figure 3—figure supplement 1C and D and **Supplementary file 6**)  Differentially expressed genes per cell cluster in Periphery versus PBMC

Paper: PMC10735226 (part 2 of 5)
